Gene lists read by software from the paper's tables and supplementary files (Rummagene). Names were converted to human gene symbols, whatever the organism studied; row order is not kept.

Genes (15): AGBL4, CERS6, DIS3L2, EXOC4, KCNB1, KNL1, LRRC58, NT5E, OR7D2, RALGAPA2, SLC5A8, TSPAN33, TXNRD2, WDR45B, ZNF771
Column: jir-15-4817.nxml--Gene
Caption: in the gene-based burden analyses between patients with TAK and controls is shown in **Table 5**  The Top 15 Associated Genes from Gene-Based Burden AnalysisEXOC4KNL1OR7D2DIS3L2SLC5A8KCNB1LRRC58TSPAN33TXNRD2WDR45BZNF771NT5ECERS6RALGAPA2AGBL4

Paper: PMC9420927
